Gene lists read by software from the paper's tables and supplementary files (Rummagene). Names were converted to human gene symbols, whatever the organism studied; row order is not kept.

Genes (5): MMP13, CD68, ACAN, MMP2, IL6
Column: v1.xml-Table_2-Gene_2

Paper: PMC7529744
